Paper: PMC7760070
Source: Rummagene, which extracts columns of genes from supplementary tables. Genes are given as human symbols even where the study used another organism, and not in the table's order.

Column: jcm-09-03880.nxml--Gene
Caption: (Promega GmbH). Primer sequences, annealing temperatures and cycle numbers for RT-PCR are listed in **Table 1**  Primer sequences and product sizes for semiquantitative RT-PCRhousekeeping gene for internal controlEEF1A1osteogenic marker genesCOL1A1COL10A1ALPOCchondrogenic marker genesACANCOL2A1SOX9COMP
Genes (8): ACAN, BGLAP, COL10A1, COL1A1, COL2A1, COMP, EEF1A1, SOX9
